Paper: PMC8493594 (part 2 of 2)
Gene lists read by software from the paper's tables and supplementary files (Rummagene). Names were converted to human gene symbols, whatever the organism studied; row order is not kept.

Column: NIHMS1738905-supplement-7.xlsx-Sheet1-Human_Stress_Cohort_DESEQ
Caption: versus low stress, after regressing out gene expression effects from MI status (Figure 5B; **Table S7**)
Genes (1604): AASDH, AASS, AATF, ABCA5, ABCA9, ABCB10, ABCB7, ABCD1, ABCD3, ABHD14A, ABHD8, ACD, ACOXL, ACP1, ACSBG1, ACSL6, ACSS2, ACTR3C, ACVR1, ADAMTS6, ADARB2, ADAT3, ADD3, ADGRG6, ADNP, ADPRHL1, ADPRM, ADPRS, AFG2B, AGL, AGPS, AIP, AK3, AKR1C1, AKR1E2, ALDH1A2, ALDH5A1, ALG10B, ALG12, ALG6, ALPK2, ALPK3, ALYREF, ANAPC4, ANK3, ANKIB1, ANKRA2, ANKRD10, ANKRD13C, ANKRD26, ANKRD31, ANKRD36, ANXA1, AOPEP, AP3B1, AP5M1, APC, API5, APOBEC3F, APOOL, APRT, AQR, ARB2A, ARFGEF1, ARG1, ARGLU1, ARHGAP12, ARHGDIA, ARID2, ARID3B, ARIH2, ARL1, ARL14EP, ARL2, ARMC3, ARMC8, ARMCX3, ARPC1A, ARSG, ARSK, ASAP3, ASB7, ATAD5, ATE1, ATG14, ATG4A, ATL2, ATOSA, ATP11C, ATP13A3, ATP23, ATP2A3, ATP2C1, ATP5F1D, ATP6V0A1, ATP6V1F, ATP8A1, ATRAID, ATRX, AZI2, B3GAT3, B3GLCT, B3GNT9, B4GALT4, BABAM2, BAG2, BANF1, BAP1, BATF2, BAX, BBC3, BBLN, BCAT2, BCL7A, BDP1, BET1, BEX1, BFSP2, BICDL2, BIRC6, BLCAP, BLTP1, BLTP3A, BNIPL, BORA, BRAF, BRCC3, BRIP1, BRWD1, BST2, BTAF1, BTBD2, BTBD7, BTN2A1, BTN2A2, BTRC, BUB3, C10orf105, C11orf24, C11orf68, C14orf93, C1QTNF12, C2CD5, C3orf18, C5orf24, C6orf89, C8orf82, C9orf85, CA6, CAAP1, CABLES2, CACHD1, CADM4, CAMK4, CAMSAP2, CAND1, CANX, CAPN12, CAPN13, CAPRIN2, CARD19, CASD1, CASP6, CASP8, CASP8AP2, CAT, CAVIN3, CBFA2T3, CBX1, CCAR1, CCDC102B, CCDC138, CCDC174, CCDC186, CCDC25, CCDC66, CCDC85B, CCDC9, CCDC91, CCDC93, CCDC97, CCNC, CCNK, CCNT2, CCR10, CCSAP, CCT6A, CD22, CD226, CD300A, CD34, CD72, CD74, CD79A, CD79B, CD83, CDC27, CDC37L1, CDC42EP1, CDK3, CDK5R1, CDK6, CDK8, CDKN2AIP, CDYL, CEACAM1, CEACAM3, CEACAM8, CEBPG, CELF1, CELSR3, CENPC, CENPF, CENPQ, CENPW, CEP135, CEP162, CEP170, CEP20, CEP290, CEP350, CEP57, CEP70, CEP83, CERS5, CERS6, CFAP161, CFAP298, CFAP58, CFAP92, CFL1, CGGBP1, CGN, CHCHD10, CHD5, CHD6, CHD9, CHM, CHORDC1, CHRAC1, CHST8, CISD3, CLASP2, CLDN12, CLEC12A, CLEC12B, CLEC17A, CLEC2L, CLEC7A, CLIP4, CLK1, CLK4, CLOCK, CLTC, CMPK1, CMPK2, CMTM3, CNGA4, CNIH1, CNIH2, CNOT6L, CNRIP1, COA3, COL10A1, COL24A1, COL6A1, COLQ, COMMD3, COMMD7, COPE, COPRS, COPS2, COX8A, CPEB3, CPLANE1, CPLANE2, CRACR2A, CRBN, CREB3, CREBZF, CRIM1, CRY1, CSDE1, CSF1, CSK, CSPP1, CSRNP1, CSRP1, CST3, CTNNB1, CTNNBIP1, CTNNBL1, CTR9, CTRC, CTSE, CTTN, CUL4B, CUL5, CWC27, CWF19L2, CXCL1, CXCL8, CYB561A3, CYB561D2, CYP11A1, CYP4F3, DAAM1, DAP, DAPK3, DBF4, DBNDD1, DBT, DCAF10, DCAF15, DCAF4L1, DCBLD2, DCST2, DCTD, DCTN3, DCTPP1, DDA1, DDB2, DDX1, DDX20, DDX39B, DDX3X, DDX46, DDX5, DDX50, DEFA4, DENND6A, DENR, DEPDC7, DERL3, DGKE, DGKH, DGLUCY, DGUOK, DHFR2, DHX15, DHX29, DHX36, DHX9, DIP2A, DIP2C, DIS3, DLG1, DLL1, DMRTC2, DMTF1, DNAAF2, DNAH17, DNAJA4, DNAJC13, DNAJC19, DNAJC2, DNAL4, DND1, DNM1L, DNTTIP2, DOCK1, DOCK10, DOCK11, DOCK7, DOK1, DORIP1, DPEP3, DPP7, DPY19L2, DPYSL4, DRAP1, DRC7, DSTYK, DTNA, DTX1, DTX2, DTX3L, DYNC1I2, DYNC1LI2, DYNC2H1, DYNC2LI1, DYNLRB1, ECHS1, ECPAS, EDF1, EEA1, EEF1A1, EEF1B2, EFHC1, EHD2, EIF2A, EIF2AK4, EIF3A, EIF3E, EIF3J, EIF4A2, EIF4A3, EIF5, EIF5A, EIPR1, ELANE, ELMO1, EMC8, EMD, EMP3, ENDOG, ENDOV, ENOPH1, ENPP2, ENTPD2, ENTPD7, EPB41L4B, EPC1, EPHB1, EPHX3, EPPK1, EPS15L1, EPS8, EPSTI1, ERCC5, ERCC6, ERCC6L, ERCC6L2, ERFE, ERMAP, ESS2, ETFB, ETV7, EVA1B, EVI5L, EXOC3L1, EXOSC9, EZH2, F11R, FAAP24, FADS3, FAM107B, FAM13A, FAM171B, FAM174C, FAM209A, FAM219A, FAM229B, FAM3A, FAM43A, FAM89B, FANCM, FASTKD1, FASTKD5, FBN1, FBN2, FBRS, FBXL13, FBXL17, FBXO11, FBXO22, FBXO3, FBXO34, FBXO45, FBXO5, FBXO6, FCER2, FCGR3A, FCHO1, FCHSD1, FDXR, FEM1B, FERMT3, FERRY3, FFAR2, FFAR3, FGF13, FGF9, FGFR1OP2, FGFR4, FIBP, FKBP3, FKBP5, FLAD1, FLT3, FMNL1, FMO4, FNBP1L, FNDC11, FNDC3A, FNIP2, FNTA, FNTB, FOXK1, FOXP3, FRA10AC1, FSAF1, FSTL1, FUBP1, FUOM, FXR1, FXR2, FXYD6, G3BP2, G6PC3, GADD45B, GALE, GALK1, GALNT11, GALNT8, GATC, GBP6, GCC2, GCNA, GEN1, GFM2, GHDC, GIMAP2, GIMAP7, GLCCI1, GLRX2, GLS, GMPS, GNA15, GNG3, GNL3, GNPAT, GNRH1, GOLGA4, GOLT1B, GOPC, GORAB, GORASP1, GPAM, GPATCH11, GPBP1, GPKOW, GPN2, GPR162, GPR171, GPR55, GPRIN1, GPSM2, GPX3, GRAMD2B, GRB14, GRSF1, GSTP1, GTF3C3, GTF3C4, GXYLT1, H1-10, HACD2, HACE1, HAT1, HBG1, HBS1L, HCAR2, HDAC1, HDAC2, HDAC3, HDGFL3, HECTD1, HELLS, HELZ2, HEMGN, HEMK2, HEPACAM2, HERC4, HERC5, HIKESHI, HIPK1, HIRA, HLA-A, HLA-DMA, HLA-DMB, HLA-DRB1, HLA-E, HLA-F, HLF, HLTF, HLX, HMGCL, HMGXB4, HMOX1, HNRNPA2B1, HNRNPDL, HNRNPU, HORMAD1, HP1BP3, HPGDS, HRAS, HS3ST3B1, HSD17B10, HSF2, HSH2D, HSP90AA1, HSPA14, HSPA8, HSPD1, HSPH1, HTR6, HTRA2, HUS1, HVCN1, ICA1L, ICAM1, ICAM2, ICE1, IFI27, IFI35, IFI44, IFI44L, IFI6, IFIT1, IFIT2, IFIT3, IFIT5, IFITM3, IFT74, IGIP, IGL, IL17RC, IL1RN, IL40, IL4I1, IL7R, IMPA1, INAFM1, INCA1, ING2, ING3, INKA1, INPP4A, INSC, INSIG2, INTS13, INTS2, INTS6L, IPO11, IPO5, IPO7, IPO8, IQCN, IQGAP2, IRF7, ISCA1, ISG15, ISG20, ISG20L2, ISM1, ISOC2, ITGA4, ITGA5, ITGA9, ITGAV, ITGB3BP, ITPA, ITPKC, IVNS1ABP, JAG1, JMJD4, JMY, JRKL, KALRN, KANK3, KANSL1, KANSL2, KAZN, KBTBD6, KCNAB2, KCNG1, KCNH3, KCNIP2, KCNK7, KCTD1, KCTD13, KCTD3, KCTD9, KDM4C, KDM6A, KDM6B, KIAA0040, KIAA1328, KIAA1586, KIF14, KIF18A, KIT, KLF2, KLHDC2, KLHDC7B, KLHL11, KLHL20, KLHL24, KLHL28, KLHL9, KLRC2, KLRC4, KLRC4-KLRK1, KLRK1, KNDC1, KPNA3, KPTN, KRT23, KTN1, LAMTOR2, LAMTOR4, LARP1B, LARP4, LATS1, LCN8, LCP2, LEMD3, LGALS12, LIF, LIN52, LINS1, LIPE, LMBR1L, LMBRD2, LMO7, LNPEP, LNPK, LONP2, LPAR6, LRFN1, LRP5, LRPPRC, LRRC23, LRRC3, LRRC37A, LRRC37A2, LRRC40, LRRC43, LRWD1, LSM2, LSM4, LSM8, LTA, LTBR, LTF, LUC7L3, LXN, LY6E, LY6G5C, LYPLA2, MACROD2, MAFF, MAGEH1, MAN1A1, MAN1A2, MANBAL, MAP1LC3A, MAP1LC3B2, MAP3K11, MAP3K14, MAP3K21, MAP3K7, MAP4K2, MAP4K5, MAP7D1, MAP7D2, MAPK13, MAPK6, MAPK8, MARCKSL1, MAST4, MATR3, MBIP, MBLAC1, MBNL1, MBOAT7, MBTD1, MCRIP1, MED23, MED26, MED6, MEFV, MEPCE, METAP2, METTL15, METTL18, METTL26, METTL27, METTL6, MFAP1, MFN1, MFN2, MGAM, MGAT4A, MICB, MIER3, MILR1, MINDY3, MIS18BP1, MKRN3, MLF2, MLLT3, MMEL1, MMP25, MMP28, MNMIP1, MON2, MORC4, MORN4, MPP7, MPV17, MPV17L2, MRPL12, MRPL2, MRPL27, MRPL28, MRPL32, MRPL4, MRPL41, MRPL44, MRPL49, MRPS11, MRPS18A, MRPS28, MRS2, MS4A3, MSANTD4, MSH3, MSRA, MTCH2, MTERF1, MTF2, MTIF2, MTMR14, MTMR8, MTREX, MTRF1, MUL1, MVD, MX1, MX2, MYBPC2, MYLK, MYO1C, MYO6, MYO9A, MYPOP, N4BP2, N4BP3, NAA16, NABP2, NAE1, NANP, NAP1L1, NAP1L3, NAT14, NBDY, NBPF1, NCAPH2, NCBP1, NCKAP1, NDRG1, NDUFA5, NDUFAF7, NDUFB8, NDUFS7, NDUFS8, NECAB2, NECAB3, NEDD1, NEK1, NELFE, NEMF, NFKB2, NFKBIB, NFKBIE, NFXL1, NFYB, NFYC, NHERF1, NHLRC3, NHP2, NIBAN3, NIFK, NINJ1, NKAPD1, NKRF, NLK, NMD3, NOC4L, NOP58, NPC2, NPM1, NRIP3, NSA2, NSG2, NSUN4, NTHL1, NTNG2, NUBP1, NUCB2, NUDC, NUDCD1, NUDCD2, NUDT13, NUDT21, NUF2, NUP107, NUP35, NUP42, NUS1, OARD1, OAS1, OAS2, OAS3, OASL, OAT, OCEL1, ODF2L, ODR4, OGG1, OLA1, OLAH, OLIG1, OMA1, OPA1, OPRL1, OPTN, ORAI1, ORMDL1, OTOF, OTUD4, P2RX4, PABIR2, PABIR3, PABPN1L, PAF1, PAFAH1B3, PAG1, PALS1, PANK3, PANX2, PARD3B, PARP9, PATL1, PAXBP1, PBRM1, PBX3, PCBD2, PCF11, PCK2, PCM1, PCMTD2, PCNX3, PCNX4, PDCD1LG2, PDCD2, PDE2A, PDE3B, PDE4D, PDIK1L, PDK4, PDP1, PDS5A, PDS5B, PEF1, PEMT, PGAP1, PHACTR2, PHC3, PHEX, PHF10, PHF3, PHLDA1, PHPT1, PI3, PIGA, PIGK, PIGN, PIGX, PIK3C3, PIK3R1, PIK3R5, PIM2, PIPOX, PKD2, PKIB, PKIG, PKN3, PLAAT3, PLCL1, PLCL2, PLEKHG3, PLEKHH2, PLEKHM1, PLPP6, PLRG1, PLSCR1, PML, PMPCB, PMS1, PMVK, PNISR, PNN, PNOC, POLR2B, POLR2G, POLR3B, POLR3F, POLR3G, POMZP3, POT1, POU2F2, PPIF, PPIG, PPIP5K2, PPP1R11, PPP1R12B, PPP1R14B, PPP1R15A, PPP1R17, PPP1R37, PPP1R7, PPP2R1A, PPP3CB, PPP4R3B, PPP6R3, PPWD1, PRAF2, PRCC, PRDM10, PRDM15, PRG4, PRKAA1, PRKCZ, PRKD2, PRKD3, PRMT1, PRMT2IP, PROB1, PRORP, PRP4K, PRPF18, PRPF38B, PRPF39, PRPF40A, PRR14, PRR22, PRRC1, PRSS16, PRSS22, PSENEN, PSMA6, PSMB2, PSMB9, PSMC2, PSMC4, PSMD7, PSMD8, PSME1, PSME3IP1, PTAFR, PTAR1, PTBP2, PTER, PTK6, PTP4A3, PTPN11, PTPRN2, PUF60, PUM1, PUM2, PURA, PXYLP1, RAB11FIP2, RAB2B, RAB37, RAB3GAP2, RAB3IP, RAB8A, RAB9B, RABL6, RAD1, RAD52, RAI1, RALGAPB, RALGPS1, RALY, RANBP2, RANBP3, RANBP6, RAP1B, RASA1, RASA4, RAVER2, RBBP6, RBCK1, RBM23, RBM25, RBM26, RBM27, RBM39, RBM41, RBM42, RBMXL1, RCN2, RDH14, RDX, RECQL, RELA, RELB, RELCH, REM2, REST, REV1, REV3L, REXO2, RFC1, RFESD, RFX3, RFX7, RGL3, RGPD8, RGS5, RHAG, RIF1, RINL, RIPOR1, RITA1, RLF, RLIG1, RNASE3, RNF122, RNF150, RNF152, RNF19A, RNF19B, RNF20, RNF6, RNGTT, RO60, ROCK1, RPAP2, RPE, RPH3AL, RPL4, RPL5, RPP25L, RPS18, RPS26, RPS6KA3, RPS6KB1, RRH, RRP36, RSAD2, RSF1, RSL1D1, RSL24D1, RSRC2, RTEL1, RTKN2, RTL8A, RTL8C, RTN1, RTN4RL2, RUFY2, RUNX1, RXYLT1, RYK, SACK1A, SACM1L, SACS, SAMD12, SAMD14, SAMD4B, SASH3, SAXO2, SAXO6, SBDS, SCAF1, SCAMP1, SCAMP2, SCAMP4, SCAND1, SCARF1, SCML2, SCN1B, SCN3A, SCN4A, SCNM1, SCOC, SCYL1, SCYL2, SDF2L1, SDF4, SEC13, SEC14L5, SEC24A, SEC24B, SEC63, SECTM1, SELENOI, SELENOM, SEMA3A, SEMA3B, SEMA4B, SENP6, SEPSECS, SERPINE1, SERPING1, SERTAD1, SESN1, SETD3, SEZ6L, SF3B1, SF3B4, SFMBT2, SGK1, SGK3, SGPP1, SH2B2, SHFL, SHISA5, SHLD2, SHPRH, SIGLEC1, SIGLEC5, SIRAL2, SLC10A3, SLC10A7, SLC12A2, SLC16A5, SLC16A7, SLC19A2, SLC22A23, SLC25A1, SLC25A11, SLC25A36, SLC27A4, SLC28A3, SLC30A9, SLC33A1, SLC35A4, SLC35F6, SLC38A11, SLC39A6, SLC39A8, SLC3A2, SLC43A2, SLC49A3, SLC4A7, SLC50A1, SLC52A1, SLC5A3, SLC61A1, SLC67A1, SLC67A2, SLC8A1, SLC9A3, SLC9A6, SLMAP, SLPI, SMARCA2, SMARCA5, SMARCD2, SMC3, SMC4, SMIM29, SMIM43, SMPDL3B, SMUG1, SMYD2, SNAI3, SNRNP48, SNRPB, SNU13, SNX19, SNX4, SNX8, SOFU1, SON, SOS1, SOX4, SP140, SPATA2, SPATA24, SPATA2L, SPATA6, SPHK1, SPHK2, SQSTM1, SREK1, SRM, SRSF1, SRSF10, SRSF11, SRSF2, SRSF6, SRSF8, SS18, SSU72, ST6GALNAC2, STARD10, STARD13, STAT5A, STBD1, STK26, STRADA, STT3B, STXBP4, SUGT1, SULT1A1, SULT1A2, SUMO3, SUPT16H, SYCP2, SYCP2L, SYNCRIP, SYNGR1, SYNGR2, SYNGR3, SYT17, TAB1, TACC3, TADA3, TAF11L2, TAF1D, TAP1, TARM1, TARS1, TAS1R3, TAS2R14, TAS2R5, TAS2R60, TASOR, TASP1, TATDN1, TAX1BP1, TBC1D12, TBC1D19, TBCE, TBCEL, TBXA2R, TCEAL1, TCERG1, TCP11L2, TDG, TEAD2, TEK, TENT2, TENT4B, TERF1, TET1, TEX30, TFB2M, TFDP2, TGDS, THOC1, THOC2, THOC3, THUMPD1, TIA1, TIAL1, TICAM2, TIMCC, TIMM10, TIMM22, TIMM50, TJP2, TMEM106B, TMEM115, TMEM117, TMEM121B, TMEM126B, TMEM154, TMEM160, TMEM161B, TMEM169, TMEM175, TMEM179B, TMEM219, TMEM237, TMEM245, TMEM253, TMEM255A, TMEM39B, TMEM86A, TMEM87A, TMEM87B, TMPO, TMTC2, TMX2, TMX3, TNFAIP2, TNFAIP8, TNFRSF10C, TNFRSF11A, TNFRSF1B, TNNT3, TOP2B, TOPBP1, TOX2, TPM2, TPP2, TPT1, TRAF2, TRAF3IP2, TRAFD1, TRAPPC13, TRIB3, TRIM16, TRIM21, TRIM38, TRIM5, TRIM69, TRIP11, TRIP13, TRMT10C, TRMT11, TRMT13, TRNT1, TRPM7, TRPV4, TSLIG3B, TSN, TSPAN15, TSPEAR, TSPO2, TSPYL4, TST, TTC13, TTC14, TTC19, TTC21A, TTC33, TUBA1B, TUBB2A, TUFT1, TYW5, U2SURP, UBA2, UBA3, UBE2L3, UBE2L6, UBE2O, UBE3A, UBE4A, UBN2, UBOX5, UBQLN1, UBR3, UBR5, UBXN4, UBXN8, UFL1, UFM1, UHMK1, UNC93B1, UPK3A, UQCC6, UQCRB, USO1, USP12, USP16, USP18, USP24, USP31, USP33, USP34, USP46, USP47, USP53, USP7, USP9X, UST, UTP15, UTRN, VAC14, VAMP2, VIRMA, VMA12, VPREB3, VPS13A, VPS18, VPS36, VPS50, VRK1, VRK2, VWA7, VWA8, WAPL, WAS, WASL, WBP1, WDHD1, WDR11, WDR12, WDR18, WDR37, WDR48, WDR7, WDR75, WDR89, WIPF2, WNT10A, WWC2, WWC3, WWP2, XPO4, XPO7, XPOT, YIF1A, YIF1B, YJU2, YPEL2, YTHDC2, ZBED5, ZBP1, ZBTB1, ZBTB11, ZBTB2, ZBTB41, ZBTB44, ZC3H13, ZC3H3, ZC3H7A, ZCCHC2, ZDHHC11B, ZDHHC17, ZDHHC24, ZEB1, ZFAND1, ZFAND4, ZFP14, ZFP28, ZFP37, ZFP62, ZFP69B, ZFX, ZFYVE27, ZGLP1, ZHX2, ZKSCAN1, ZMAT5, ZMYM2, ZMYM4, ZNF12, ZNF121, ZNF146, ZNF18, ZNF181, ZNF182, ZNF184, ZNF185, ZNF200, ZNF213, ZNF217, ZNF22, ZNF235, ZNF25, ZNF257, ZNF277, ZNF280D, ZNF292, ZNF302, ZNF334, ZNF33B, ZNF354C, ZNF407, ZNF408, ZNF430, ZNF440, ZNF446, ZNF449, ZNF45, ZNF451, ZNF470, ZNF473, ZNF483, ZNF507, ZNF518A, ZNF546, ZNF569, ZNF573, ZNF576, ZNF583, ZNF627, ZNF638, ZNF644, ZNF649, ZNF658, ZNF668, ZNF669, ZNF670, ZNF672, ZNF675, ZNF680, ZNF681, ZNF688, ZNF721, ZNF749, ZNF768, ZNF800, ZNF816, ZNF823, ZNF839, ZNF865, ZNF891, ZNF91, ZRANB3, ZRSR2, ZUP1, ZYX
